Source: Rummagene, which extracts columns of genes from supplementary tables. Genes are given as human symbols even where the study used another organism, and not in the table's order.

Genes (7): BOLA3 ABCB7 NFU1 ISCA1 ISCA2 IBA57 NUBPL
Column: br-7-2-127.pdf-7-Unnamed_0

Genes (16): BOLA3 ISCU HSCB IBA57 HSPA9 ABCB7 ISCA1 LYRM4 FDXR FDX1 NDUFAB1 FDX2 ISCA2 GLRX5 NUBPL NFU1
Column: br-7-2-127.nxml--Protein
Caption: mutations, abolishing the synthesis or transfer of Fe–S clusters, often causes severe metabolic disorders (**Table 1**)  Currently known diseases caused by mutations in genes related to mammalian mitochondrial iron–sulfur cluster biosynthesis and transferMitochondrial Fe–S biosynthesis associated genesNfs1ISD11ACPFrataxin (FXN)ISCUFDX1FDX2FDXRMitochondrial Fe–S transport associated genesHSPA9EVEN-PLUS syndromeHSC20GLRX5NFU1BOLA3IBA57Autosomal recessive spastic paraplegia 74ISCA2ISCA1IND1ABCB7

Paper: PMC10235907
